Paper: PMC9935815
Gene lists read by software from the paper's tables and supplementary files (Rummagene). Names were converted to human gene symbols, whatever the organism studied; row order is not kept.

Column: MCO2-4-e209-s002.xls-Table_S1-Annotation
Caption: To identify the expression patterns of risk genes (Table **S1**)  Supporting Information  Click here for additional data file
Genes (226): ABHD12 ACACA ACSBG1 ACSL1 ACSL3 ADNP ADSS2 ANAPC4 ANKRD30A APOLD1 APTX ARHGEF18 ARID3A ARID3B ATCAY BABAM2 BAG5 BCL2 BCL2L11 BIRC6 BLK BMP4 BMPR1B BOD1L1 BRCA1 BRCA2 BRD3 BRME1 BTBD1 C11orf58 CALCR CBFA2T3 CCNT2 CDIP1 CHAMP1 CHD7 CHEK2 CIT CNNM2 CPEB1 CPEB4 CPNE1 DDIT4L DDX5 DEFB125 DENND1A DEPTOR DIDO1 DMRT1 DNA2 DNAJC11 DNAJC7 DNER DPPA3 EAPP EBF3 EFHC2 EIF4E EIF4EBP1 ELAVL2 ERBB2 ERLIN1 ESRP1 ESYT2 ETAA1 ETS1 EXO1 FANCA FANCB FANCM FBXL17 FGFRL1 FIGNL1 FIRRM FSHB FTO GAB2 GCKR GEMIN5 GET1 GJA1 GK GMPR GNAS GPCPD1 GSPT1 GSTM4 H2BC11 HAPSTR1 HEATR3 HELB HELQ HLA-DQA1 HOXD4 IGF1 IGFBP1 IKZF2 ING4 INHBB INO80 IPO7 IPO8 ITIH3 KCNQ1 KDELR3 KLF10 KPNA3 L3MBTL3 LBR LRRC32 MAP2K2 MCM10 MCM8 MLN MON1A MSH6 MSI2 MTNAP1 NADK2 NAMPT NDUFV3 NLRP11 NLRP4 NMRK2 NOBOX OOEP OPA1 OR5V1 PARL PELO PEX5 PFKM PIWIL1 PMF1 PNP PPARG PPIH PPM1B PPP1CB PPP2R3A PPP5C PRIM1 PRKDC PRRC2A PTPRJ RAD18 RASAL2 RBBP8 RBM25 RBM26 RBM46 REV3L RIBC2 RIF1 RNF220 RNF44 RPA1 RPAIN RREB1 RTEL1 RUNX1 SACK1F SCAP SCCPDH SERAC1 SH3PXD2B SIRT1 SLC25A12 SLC66A2 SLCO4A1 SLMAP SNTA1 SOD2 SPRTN SPRY4 SPTSSA SRP9 SRPK1 STAG3 SV2A SYCP2L TASOR2 TBC1D1 TDRD3 TENT4A TFAP2C TGFBR2 TIPARP TMEM120B TMEM169 TMEM86B TNPO3 TNRC18 TOP3A TP53BP1 TP63 TRA2A TRIM33 TSC22D2 U2SURP UBXN2A UFD1 UIMC1 UPRT UQCRC1 USP3 USP34 USP7 USPL1 WNK1 WT1 WWOX YBX2 YBX3 ZAR1 ZCCHC2 ZFP42 ZFPM1 ZNF208 ZNF275 ZNF638 ZNF704 ZNF728 ZNF91 ZRANB1 ZXDC
